Paper: PMC5618679
Gene lists read by software from the paper's tables and supplementary files (Rummagene). Names were converted to human gene symbols, whatever the organism studied; row order is not kept.

Column: JCMM-21-2308.nxml--Unnamed_0
Caption: assay. U6 miRNA was used as a housekeeping control. The expression levels of DNMT3A, MMP**1**  RT‐PCR primer sequencesMiR‐200b‐3pU6DNMT3AMMP1MMP3MMP9MMP13COL IIGAPDH
Genes (6): MMP9, MMP3, GAPDH, DNMT3A, MMP1, MMP13
